Source: Rummagene, which extracts columns of genes from supplementary tables. Genes are given as human symbols even where the study used another organism, and not in the table's order.

Genes (16): HDAC10, HDAC2, HDAC3, HDAC4, HDAC5, HDAC6, HDAC7, HDAC8, HDAC9, SIRT1, SIRT2, SIRT3, SIRT4, SIRT5, SIRT6, SIRT7
Column: fonc-12-1057186.pdf-1-HDAC1

Paper: PMC9732372
